Paper: PMC12218992
Gene lists read by software from the paper's tables and supplementary files (Rummagene). Names were converted to human gene symbols, whatever the organism studied; row order is not kept.

Column: 41467_2025_60660_MOESM1_ESM.pdf-4-C2
Genes (9): C9, C3, C6, C7, C4A, C5, PLAC8, C12orf57, BBS9

Column: 41467_2025_60660_MOESM1_ESM.pdf-9-C11
Genes (6): C3, PLAC8, C5, BBS9, C6, C7

Column: 41467_2025_60660_MOESM1_ESM.pdf-15-C2
Genes (5): C2, C3, C5, C7, C4A

Column: 41467_2025_60660_MOESM1_ESM.pdf-15-C1
Genes (6): C2, C7, C5, C6, C3, C4A

Column: 41467_2025_60660_MOESM1_ESM.pdf-15-C18
Genes (7): C5, C7, C2, C3, C4A, BBS9, C6

Column: 41467_2025_60660_MOESM1_ESM.pdf-16-C1; 41467_2025_60660_MOESM1_ESM.pdf-39-C1
Genes (8): C2, C7, C5, C12orf57, C3, C6, C9, C4A

Column: 41467_2025_60660_MOESM1_ESM.pdf-16-C18
Genes (8): C12orf57, C3, C5, C9, C7, C4A, SUPT20H, C6

Column: 41467_2025_60660_MOESM1_ESM.pdf-24-C18
Genes (9): C3, C5, C7, C2, PLAC8, C4A, C12orf57, SUPT20H, C6

Column: 41467_2025_60660_MOESM1_ESM.pdf-39-C2
Genes (7): C9, C6, C3, C12orf57, C2, C7, C4A
